Paper: PMC10516022
Source: Rummagene, which extracts columns of genes from supplementary tables. Genes are given as human symbols even where the study used another organism, and not in the table's order.

Column: media-3.xlsx-Human-Identifiers
Caption: 950 proteins were identified with more than two peptides in spectral counts (Fig. 4C, **Supplementary Table 2**)
Genes (156): ABCG2, ACHE, ACLY, ACP1, ACTG1, ADD1, ADD2, ADD3, ADK, AK1, ALDH9A1, ALDOA, ANK1, AP2A1, AQP1, ATIC, BAG2, BLVRA, BLVRB, C2CD2L, CA1, CA2, CAMSAP2, CAPN1, CAPNS1, CAPZA1, CAPZA2, CAPZB, CARHSP1, CBR1, CCT2, CCT3, CCT4, CCT5, CCT6A, CCT7, CCT8, CD47, CD59, CDC42, CFL1, CLTC, CRLF3, CSNK1A1, CTTN, CYBRD1, DCXR, DDI2, DIAPH1, DMTN, DNAJB2, DNM2, EIF2S1, EIF2S2, EPB41, EPB41L1, EPB41L2, EPB42, ERMAP, ESD, FAU, FBXO7, FLOT1, FLOT2, FN3K, GAPDH, GCLC, GCLM, GFUS, GLIPR2, GLRX3, GSTO1, HAGH, HBA1, HBB, HBQ1, HMBS, HSPA8, IPO4, KCMF1, KEL, MAPRE1, MIB1, MPP1, MPST, MTPN, NSF, OLA1, OXSR1, PA2G4, PAFAH1B3, PAICS, PARK7, PCBP1, PCMT1, PDCD6IP, PFKL, PKLR, PPIA, PPP2R1A, PRDX1, PRDX2, PRDX6, PRKAR1A, PSMA1, PSMA5, PSMC3, PSMC6, PSMD9, PSMF1, PTBP1, RAB10, RAB1A, RAD23A, RAN, RANBP1, RAP2B, RHAG, RHCE, RIC8A, RILP, RPS17, RUVBL1, RUVBL2, S100A4, S100A6, SELENBP1, SEMA7A, SH3BGRL, SH3BGRL3, SH3GLB2, SMIM1, SNCA, SPTA1, SPTB, STIP1, STOM, SYNCRIP, TCP1, TGM2, TMOD1, TPM1, TPM3, TPM4, TXN, UBA1, UBAC1, USP14, USP5, XPO7, YARS1, YOD1, YWHAB, YWHAE, YWHAQ, ZC3HAV1

Column: media-3.xlsx-Human_membrane_enriched-Gene_names
Caption: 950 proteins were identified with more than two peptides in spectral counts (Fig. 4C, **Supplementary Table 2**)
Genes (43): ACHE, ACLY, ACP1, ACTG1, ADD1, ADD2, ADD3, ANK1, AP2A1, ATIC, BLVRB, CA2, CAPN1, CCT3, CCT4, CRLF3, CTTN, CYBRD1, DMTN, DNM2, EPB41, ERMAP, FLOT1, FLOT2, GAPDH, HSPA8, KEL, MIB1, MPP1, PA2G4, PDCD6IP, PPP2R1A, PRKAR1A, RAB10, RAP2B, RIC8A, SPTA1, SPTB, TGM2, UBA1, UBAC1, USP14, YWHAQ
